Paper: PMC6010471
Gene lists read by software from the paper's tables and supplementary files (Rummagene). Names were converted to human gene symbols, whatever the organism studied; row order is not kept.

Column: 41467_2018_4724_MOESM11_ESM.xlsx-Supplementary_Table_5_csv-Unnamed_1
Caption: close to tumor and inflammation with that of normal stroma (Fig. 5d, Supplementary Data **8**)  Supplementary Data 8
Genes (61): TUBB, POLR2E, STUB1, HLA-C, CALR, PKM, FTL, DCN, GSTP1, CAPNS1, MMP2, UBC, IFI6, SERPINF1, PFN1, YWHAE, TRIM28, TPI1, CFL1, CCND1, GTF2F1, HLA-B, HLA-A, NDUFB9, RHOA, COL1A1, CTSD, FGFR1, GRINA, CD74, EEF2, FLNA, PTGDS, TLN1, MYL6, PSAP, TNFSF12, SERPING1, UBB, PAK1, GSTM2, P4HB, ID3, RACK1, MYL9, TIMP1, AR, STAT2, GNB2, HSPB6, C3, GAPDH, JUN, CTSB, EGR1, GPX1, F10, ACTB, CFD, PLAAT4, LMNA

Column: 41467_2018_4724_MOESM11_ESM.xlsx-Supplementary_Table_5_csv-Unnamed_2
Caption: close to tumor and inflammation with that of normal stroma (Fig. 5d, Supplementary Data **8**)  Supplementary Data 8
Genes (50): LMNA, AR, POLR2E, PAK1, CAPNS1, JUN, YWHAE, PFN1, TIMP1, COL18A1, IFI35, UBB, HLA-C, MYL6, DPYSL3, PEBP1, FTL, CFL1, TXN2, UBC, CCND1, ACTB, GNB2, C3, PLAAT4, RHOA, HNRNPK, HLA-A, GSTM2, IGFBP4, HLA-B, STAT2, RACK1, RBP1, CALR, PKM, SQSTM1, TLN1, NDUFS6, TUBB, SERPING1, TNFSF12, SERPINF1, NR4A1, GSTP1, MMP2, FGFR1, GTF2F1, OS9, GRINA

Column: 41467_2018_4724_MOESM11_ESM.xlsx-Supplementary_Table_5_csv-Unnamed_3
Caption: close to tumor and inflammation with that of normal stroma (Fig. 5d, Supplementary Data **8**)  Supplementary Data 8
Genes (37): CCND1, PFN1, JUN, RHOA, PLTP, GNB2, CFL1, RACK1, CAPNS1, HLA-A, TLN1, MYL6, C3, H1-10, HLA-B, RAB34, STAT2, TUBB, GSTP1, CLU, PLAAT4, FGFR1, UQCR11, GSN, AR, MMP2, STUB1, GAPDH, GPX1, HLA-C, ELOB, CTSF, NR4A1, ACTB, EGR1, COL6A1, NDUFS6

Column: 41467_2018_4724_MOESM11_ESM.xlsx-Supplementary_Table_5_csv-Unnamed_4
Caption: close to tumor and inflammation with that of normal stroma (Fig. 5d, Supplementary Data **8**)  Supplementary Data 8
Genes (32): CCND1, GSTP1, CD74, TRIM28, MMP2, HLA-B, MYL6, HLA-A, FLNA, RACK1, NEDD8, JUN, UBC, EGR1, UQCR11, COL6A2, IGFBP5, CLU, GRINA, SOD3, TLN1, POLR2E, FGFR1, RHOA, C1S, COX4I1, ARF3, SSR4, ACTB, COL18A1, GNB2, MYLK

Column: 41467_2018_4724_MOESM11_ESM.xlsx-Supplementary_Table_5_csv-Unnamed_5
Caption: close to tumor and inflammation with that of normal stroma (Fig. 5d, Supplementary Data **8**)  Supplementary Data 8
Genes (30): UBC, RHOA, SOD3, TLN1, MYLK, STAT2, CLU, MYL6, ELOB, HLA-B, GNB2, ACTB, FGFR1, HLA-C, SLPI, EGR1, CTSB, HNRNPK, C7, TUBB, RACK1, GSN, NDUFS6, CCN1, POLR2E, MMP2, CYB5R3, GRINA, C1S, CCND1

Column: 41467_2018_4724_MOESM11_ESM.xlsx-Supplementary_Table_5_csv-Unnamed_6
Caption: close to tumor and inflammation with that of normal stroma (Fig. 5d, Supplementary Data **8**)  Supplementary Data 8
Genes (23): MYLK, HLA-A, GSN, ACTB, CCN1, SNRNP200, MMP2, CCND1, COL18A1, FGFR1, SOD3, GTF2F1, TIMP1, ELOB, H1-10, GSTP1, GNB2, TLN1, SERPINF1, COX4I1, SQSTM1, RACK1, TUBB

Column: 41467_2018_4724_MOESM11_ESM.xlsx-Supplementary_Table_5_csv-Unnamed_7
Caption: close to tumor and inflammation with that of normal stroma (Fig. 5d, Supplementary Data **8**)  Supplementary Data 8
Genes (14): MYLK, FGFR1, STAT2, GNB2, RACK1, RBP1, COL18A1, GTF2F1, GSTP1, CTSF, HSPB6, CCND1, HLA-B, GSN

Column: 41467_2018_4724_MOESM11_ESM.xlsx-Supplementary_Table_5_csv-Unnamed_8
Caption: close to tumor and inflammation with that of normal stroma (Fig. 5d, Supplementary Data **8**)  Supplementary Data 8
Genes (9): RACK1, GSN, IGFBP5, MYLK, CCND1, GNB2, HNRNPK, SOD3, MYL9

Column: 41467_2018_4724_MOESM11_ESM.xlsx-Supplementary_Table_5_csv-Unnamed_9
Caption: close to tumor and inflammation with that of normal stroma (Fig. 5d, Supplementary Data **8**)  Supplementary Data 8
Genes (8): PAK1, CCND1, FTH1, UBC, TLN1, GNB2, MMP2, MYLK

Column: 41467_2018_4724_MOESM11_ESM.xlsx-Supplementary_Table_5_csv-Unnamed_10
Caption: close to tumor and inflammation with that of normal stroma (Fig. 5d, Supplementary Data **8**)  Supplementary Data 8
Genes (6): TUBB, EPHX1, GSN, MYLK, FLNA, COL18A1

Column: 41467_2018_4724_MOESM12_ESM.xlsx-Supplementary_Table_6_csv-Unnamed_1
Caption: close to tumor and inflammation with that of normal stroma (Fig. 5d, Supplementary Data 8-**9**)  Supplementary Data 9
Genes (60): ACTG1, EGR1, LIF, IFITM2, FKBP1A, CEBPB, PFN1, APOE, HSPA8, SSR4, EZR, HLA-C, GPX4, CTSD, GNB2, UBB, HNRNPK, ATP1A1, CCND1, CALR, GADD45B, TIMP3, MCL1, MYL6, CDKN1A, PKIG, HLA-A, JUN, SERPINE1, ELF3, HLA-B, TUBA1A, ICAM1, LDLR, TUBB4B, DUSP1, COL18A1, LMNA, GDF15, HBEGF, THBS1, ITGB5, TIMP1, SOCS3, CCN2, GSTP1, RHOA, MMP2, MYH9, CFD, ATF4, CTSB, IGFBP4, UBC, APOD, ATF3, ACTB, KRT17, AQP3, FOS

Column: 41467_2018_4724_MOESM12_ESM.xlsx-Supplementary_Table_6_csv-Unnamed_2
Caption: close to tumor and inflammation with that of normal stroma (Fig. 5d, Supplementary Data 8-**9**)  Supplementary Data 9
Genes (54): PSAP, HLA-A, MYL6, HBEGF, ACTG1, ICAM1, CALR, SLC25A6, CDKN1A, GSTP1, P4HB, UBB, CEBPB, SQSTM1, SLC2A3, PKIG, GNB2, HNRNPK, SOD3, DUSP1, TUBB4B, EIF1, A2M, CEBPD, HLA-C, MMP2, UBC, MCL1, HLA-B, SERPINE1, ATF4, AQP1, EGR1, MYH9, ID3, JUNB, GSN, COL18A1, EZR, NR4A1, APOD, ACTN1, ADAMTS1, ATF3, FLNA, RHOA, LIF, CCND1, ACTB, THBS1, CD74, DNAJB1, FOS, JUN

Column: 41467_2018_4724_MOESM12_ESM.xlsx-Supplementary_Table_6_csv-Unnamed_3
Caption: close to tumor and inflammation with that of normal stroma (Fig. 5d, Supplementary Data 8-**9**)  Supplementary Data 9
Genes (44): PPP1R15A, EZR, TIMP1, HLA-B, HBEGF, ACTB, ICAM1, HLA-A, HLA-E, MMP2, APOD, SOD3, DNAJB1, MCL1, DUSP2, FTL, CCN2, CCND1, HLA-C, LDLR, MYL6, ACTN1, VIM, ZYX, ITGB5, UBC, JUN, RHOA, CEBPB, ATF4, GNB2, ACTG1, GSN, ARHGDIA, HSPB1, TUBA1A, GSTP1, MAFF, DUSP1, CDKN1A, TUBB4B, FLNA, JUND, A2M

Column: 41467_2018_4724_MOESM12_ESM.xlsx-Supplementary_Table_6_csv-Unnamed_4
Caption: close to tumor and inflammation with that of normal stroma (Fig. 5d, Supplementary Data 8-**9**)  Supplementary Data 9
Genes (36): GSN, COL4A1, APOD, RHOA, ZYX, MMP2, TIMP2, SOD3, CCND1, HLA-E, TSC22D3, UBC, JUN, CEBPD, ITGB5, EZR, ACTG1, TUBB4B, JUND, HLA-B, EGR1, VIM, HSPB1, A2M, CCN1, ATP1A1, JUNB, CEBPB, ATF4, ACTB, PPP1R15A, HLA-A, ARHGDIA, HLA-C, GNB2, HBEGF

Column: 41467_2018_4724_MOESM12_ESM.xlsx-Supplementary_Table_6_csv-Unnamed_5
Caption: close to tumor and inflammation with that of normal stroma (Fig. 5d, Supplementary Data 8-**9**)  Supplementary Data 9
Genes (33): EZR, ACTG1, NDRG1, RHOA, MMP2, ACTB, CD74, TIMP2, SERPINE1, HBEGF, DUSP1, UBC, CCN1, HLA-E, ARHGDIA, GNB2, MYL6, MCL1, ACTN1, VWF, ITGB5, CCND1, A2M, FOS, GSN, GSTP1, DUSP2, SNU13, HLA-C, ATF4, HLA-A, HLA-B, HSPA8

Column: 41467_2018_4724_MOESM12_ESM.xlsx-Supplementary_Table_6_csv-Unnamed_6
Caption: close to tumor and inflammation with that of normal stroma (Fig. 5d, Supplementary Data 8-**9**)  Supplementary Data 9
Genes (25): FTL, DNAJB1, COL18A1, GNB2, LSM4, CAVIN1, HLA-A, HLA-B, ACTN1, SOD3, FOS, ACTB, ZYX, CCND1, CEBPB, HSPB1, JUN, TIMP1, DUSP2, HLA-E, ATF4, MMP2, CEBPD, ACTG1, IGFBP2

Column: 41467_2018_4724_MOESM12_ESM.xlsx-Supplementary_Table_6_csv-Unnamed_7
Caption: close to tumor and inflammation with that of normal stroma (Fig. 5d, Supplementary Data 8-**9**)  Supplementary Data 9
Genes (15): MMP2, DUSP2, PLXNB2, VIM, JUN, ATF4, SERPINE1, ITGB5, UBC, ACTG1, HLA-E, FLNA, HLA-B, CCND1, A2M

Column: 41467_2018_4724_MOESM12_ESM.xlsx-Supplementary_Table_6_csv-Unnamed_8
Caption: close to tumor and inflammation with that of normal stroma (Fig. 5d, Supplementary Data 8-**9**)  Supplementary Data 9
Genes (15): CEBPB, ITGB5, CTSB, COL18A1, MMP2, RHOA, ACTG1, GSN, DUSP1, PSMC3, A2M, APOD, ATF4, ACTN1, GLUL

Column: 41467_2018_4724_MOESM12_ESM.xlsx-Supplementary_Table_6_csv-Unnamed_9
Caption: close to tumor and inflammation with that of normal stroma (Fig. 5d, Supplementary Data 8-**9**)  Supplementary Data 9
Genes (9): ACTN1, JUND, CCND1, ATF4, KRT19, HNRNPK, SERPINE1, ACTG1, HSPB1

Column: 41467_2018_4724_MOESM12_ESM.xlsx-Supplementary_Table_6_csv-Unnamed_10
Caption: close to tumor and inflammation with that of normal stroma (Fig. 5d, Supplementary Data 8-**9**)  Supplementary Data 9
Genes (6): TIMP2, CDKN1A, A2M, KRT18, SQSTM1, ACTN1
